Source: Rummagene, which extracts columns of genes from supplementary tables. Genes are given as human symbols even where the study used another organism, and not in the table's order.

Genes (6): FN1, GAPDH, ICAM1, ITGA6, ITGB1, ITGB4
Column: ijn-19-2469.nxml-Table_1-Gene

Paper: PMC10929655
